Paper: PMC4651184
Gene lists read by software from the paper's tables and supplementary files (Rummagene). Names were converted to human gene symbols, whatever the organism studied; row order is not kept.

Column: v1.xml-Table_3-Unnamed_0
Genes (21): IL23R, AGTR1, LRRC32, CXCL10, TNFRSF18, CCL4, IL6ST, MDFIC, CXCR5, IL10, CCL19, CCL22, CCL17, INHBA, CCL3, CCL11, CD28, CCL2, CD46, IDO1, SLC22A2
